Paper: PMC9614380
Gene lists read by software from the paper's tables and supplementary files (Rummagene). Names were converted to human gene symbols, whatever the organism studied; row order is not kept.

Column: fonc-12-1019949.nxml--Gene
Caption: the λmin=18 (Figures 3A, B). The details of the risk score were presented in **Table 2**  The coefficients of eighteen-LASSO-genesACADSBBCKDHBCBSCSADHAO1HIBCHHOGA1IL4I1IYDNNMTPSAT1PYCR1RIMKLARPL13RPL22L1RPL36ASLC5A5UROC1
Genes (18): HAO1 SLC5A5 IYD RIMKLA HIBCH RPL22L1 BCKDHB RPL13 UROC1 CBS PYCR1 ACADSB RPL36A NNMT PSAT1 CSAD IL4I1 HOGA1

Column: Table_1.xlsx-Sheet1-REACTOME_METABOLISM_OF_AMINO_ACIDS_AND_DERIVATIVES
Caption: Molecular Signatures Database (MSigDB) (https://www.gsea-msigdb.org/gsea/msigdb). The list of the gene set was presented in **Table S1**  The gene list of REACTOME_METABOLISM_OF_AMINO_ACIDS_AND_DERIVATIVES  Click here for additional data file
Genes (373): PXMP2 GLUL ASPNAT PHYKPL AANAT TYRP1 ASS1 RPL36 PSMD6 RPL19 DLD CTH LARS1 UROC1 RPL13A FAH PSMC6 PSMC5 UBA52 GNMT KARS1 AMD1 RPL39L PSMB4 PDHA1 PSMD13 AUH PRODH IVD SCLY IDO1 PSMC2 RPL38 PDHB SLC25A2 PSMD7 ETHE1 RPS7 DAO PSME3 RPL27 SARS1 RPS27A SHMT1 RPS27L PSMB11 SLC3A2 ALDH7A1 HAO1 HIBCH KYNU SLC6A8 AIMP2 HSD17B10 RPS5 PSMB3 ASL KYAT3 RPL13 DUOX2 KMO RPS21 INMT RPL3 HGD BHMT SEPSECS RPSA FAU CKB ADO PSMD2 CKMT2 SERINC2 CKMT1B SAT1 ADI1 PSMB6 PSMC3 RPL10A PSMA8 PSMA5 PYCR3 SRM CSAD OAT EEFSEC HIBADH RPL12 GLS BCKDHB PDHA2 RPL9 CHDH SEPHS2 TSHB RPS15 DBT PSMA6 RPL41 ASMT QARS1 CGA GLS2 PSMC1 SMS AHCY SEM1 GLDC GAMT CBS NDUFAB1 GATM RPL30 RPS4Y2 SARDH SLC25A13 RPS4X GLUD2 DLST SLC44A1 DHTKD1 GOT2 GCAT RPL5 IDO2 RPS25 RPL4 RPL27A SDSL TAT IARS1 PSME2 NQO1 PSMD9 RPS29 RPL14 KYAT1 AZIN2 RPL26 RPL6 RPL28 RPS27 SLC25A44 EPRS1 PSMB8 LIPT1 ALDH18A1 RPS28 ACMSD RPL15 GSR CDO1 PSTK ASPA SMOX PSMB10 TSTD1 GPT2 AGMAT PSMA3 RPL36A PSMB2 DARS1 ACADSB ECHS1 PIPOX HPD PYCR1 DDO RPLP2 PAPSS1 RIMKLB NAALAD2 NAGS PHGDH HNMT ASRGL1 CARNMT1 PAPSS2 PSPH SECISBP2 SLC6A12 AMDHD1 FTCD RPL32 SRR AASS GOT1 BCAT2 TPH2 RPLP0 PSMD14 PAH PDHX GRHPR MTAP SERINC3 MTRR MTR GADL1 SLC5A5 RPS11 SERINC1 RPS3 OGDH PSMF1 SDS RPL31 NMRAL1 PCBD1 ALDH6A1 RPS10 RPL7A GCDH EEF1E1 SLC25A21 LIPT2 TH RPL18A RPL34 PSMD12 RPS16 FOLH1 SLC25A12 TPO DBH SLC25A10 BCKDHA SLC6A7 HYKK RPL22 RPS20 SUOX RPS23 RPS8 TPH1 PRODH2 DCT SLC6A11 HAAO SLC45A2 TXN2 ASNS PSMB1 GSTZ1 DLAT HAL RPLP1 PSME1 RPS24 RPL23A PPM1K RPS15A RPL10L AFMID RPL29 SLC36A4 PSMD4 DIO1 AGXT BBOX1 RPS2 PSMD10 RPS6 HOGA1 DDC ARG1 RARS1 RIDA CKM PSMA2 PSAT1 TST ODC1 PSMB7 DMGDH PSMA7 IL4I1 RPL37A SERINC4 PYCR2 AGXT2 RPL17 SLC7A5 RPL37 PNMT MAT1A APIP OAZ3 OAZ1 RPS19 AMT RPS4Y1 PSMD5 RPS12 PAOX MRI1 ALDH9A1 GPT AADAT PSMA1 PSMB5 RPL11 AZIN1 RPS17 SLC25A15 RPL21 PSMD1 RPS3A ALDH4A1 RPL39 CRYM NNMT CPS1 RPL7 RPL22L1 LIAS RPL3L RPS14 PSMD11 RPL26L1 RPS18 MPST OAZ2 PSMB9 AIMP1 RPL36AL RPS26 DIO2 MCCC1 RPL35A DUOX1 RPL24 OTC SERINC5 TYR PSME4 RPL35 ACAT1 CARNS1 PSMC4 RPS13 RPL18 BCAT1 RPL10 CKMT1A QDPR BCKDK TMLHE ARG2 TDO2 RPL8 GLUD1 ENOPH1 MCCC2 PSMD8 RPL23 DIO3 HDC IYD TXNRD1 SQOR PSMA4 MARS1 OCA2 PSMD3 ASPG GCSH RPS9 ACAD8 RIMKLA BHMT2
